Paper: PMC7437910
Gene lists read by software from the paper's tables and supplementary files (Rummagene). Names were converted to human gene symbols, whatever the organism studied; row order is not kept.

Column: pone.0237087.s005.xlsx-Milk_Protein_Set-Unnamed_1
Caption: 840 milk mastitis-related genes were identified inside the Egyptian draft assembly (Fig 3 and **S5 File**)  List of milk lactation gene sets identified in the Egyptian draft assembly.(XLSX)  Click here for additional data file
Genes (155): NUCB1 RAB1A ACACA TRIM68 SCCPDH KRT10 RAB5B EHD4 ATP13A3 ENO1 NEB UMOD P4HB AKAP4 ATP2B2 HSP90B1 ALDH2 MFGE8 RAB35 SND1 RAB3B PSEN1 GNB1 RAB11A CD36 TUBB4B RAB13 PPARGC1B GPD2 LPO GNA14 CSN1S1 CLGN RHOA ACTR3 CHP1 DDX54 ATP13A4 APOB EEF1A1 EZR TTLL6 RAB27B PNPLA2 LTF CALHM2 PLIN2 CFL1 PHB1 STOM TLR2 TLR4 RAB22A RAB2A ENPP3 ARHGDIA S100A9 RAP1B SLC34A2 LCP1 CSNK1A1 SLC6A8 XDH MSR1 LALBA TF CSN3 GSTM1 SSR1 KRT9 SPP1 TMBIM1 LRRC8A FABP7 ACSL1 SERPINA1 H3-3A UBL3 SLC5A1 YWHAZ YWHAB LRRC8C GAPDH YWHAG ANXA2 FGG PGLS AHSG SLC1A1 RALB CHI3L1 MUC15 HSPA8 EIF4G2 PPIA VIM GFAP GPAM SAR1B ZC3H13 RAB18 BRD10 FABP3 HSPA1A RIT1 RHOF STX3 RACK1 ZMPSTE24 RAB3C RAB5C YKT6 RPL7 KRT6A GNAI2 SAR1A CORO1A METTL9 RUNDC3B SNAP23 ATP13A5 RPS27 IDH1 ACTB VAMP8 CSN2 ANK3 ANXA1 TJP1 ABCG2 GOLGA7 SCYL2 TM4SF18 ALB CAPZA1 H2AC21 ANKRD22 PGLYRP1 RHOC FGA PIGR RAB3A STAT5B DHRS3 ATP5F1A HSPA5 HSP90AA1 RAP1A ARL15 ARF1 MAL2 RAB7A VDAC1 CD14 RHEB

Column: pone.0237087.s004.xlsx-Sheet2-Gene_Name_if_Available
Caption: using Augustus annotations. A total of 3753 pseudogene loci from 603 genes were identified (**S4 File**)  List of pseudogenes identified in the Egyptian draft assembly.(XLSX)  Click here for additional data file
Genes (504): MAP1A HSPA8 WTAP NHEJ1 GLUD1 ZCCHC9 PPOX CNN2 ZDHHC4 H3-3A TXK ANXA1 TCEAL8 ANAPC11 SNX17 TSG101 PRPS1 PRDX6 YPEL5 RPL10A IFITM3 TUBA3E VCAM1 RIN2 TAGLN2 CD63 MOB4 RPL32 ARRDC2 SSR2 RPS7 GALNT1 PNKD FADS2 STMN1 EEF2 METTL16 F2R RBM12 RPL6 RPL26 B3GALNT1 DDX3X NDUFA2 PPIA HACL2 TFG CCT5 NACA H3-3B TNFRSF10D PFN1 USP11 PHB1 MAP1LC3B HTATSF1 SEC24C RPL34 MTCH1 ARPC1A RNF113A RPL23A MDK ELOB COQ10B PPP2CA RPL30 ARL14EP KIR3DL2 TADA2A TIMCC APOL3 SFT2D1 TBCB HPRT1 GK SERF2 SERPINB6 MSL3 PRELID3B SUMO1 RPS26 VAPB DYNLL1 ZNF75D BEX2 RRAGC PTP4A1 LAPTM4A HSP90AB1 ERH RPS10 CWC15 HINT1 DENR RPL15 YWHAQ ISCA1 RPL4 CD24 SDHC TRAF6 YKT6 ACAD10 CDC42SE2 PFDN2 PARS2 GLO1 MEA1 SELENOW AIDA CEACAM1 RPS17 UTP20 COXFA4 SCOC KLK7 COX14 PPT1 RPS15A GAPDH CBX3 RBMX2 ARPC4 TMEM230 RPL24 PSIP1 ADNP ANXA2 RRAGD MATR3 RPL39 KBTBD7 GLRX TOMM20 E2F6 TATDN1 HGF PCDHGC3 THOC2 HNRNPF VTA1 RPL31 EIF1AX KRT6A BET1 NDUFV2 DDX21 OTUD6B RPL9 LDHA SINHCAF RPS4Y1 RPL36A BLMH C4BPA PLEKHB2 IGLL1 ATP5MC1 HSPE1 SKIC8 HIGD1A RPS3 PGAM1 RNASEH2B HNRNPA1 SET AP2M1 RPS27 KCTD2 EIF4A2 STK38 BIRC5 PIGC WASHC3 CSNK1A1 MORF4L1 ACTR3 PITHD1 RAB18 KYAT3 TSPYL5 RPL7A ETFDH FNTA PNP TUBB CUEDC2 FAU SSBP1 RPN1 OSBPL9 EEF1B2 RPL18A SNAP23 NUTF2 RPL35A TOMM6 GPBP1L1 MRPL33 TMEM59 SEMA4D TARDBP HMGB1 CYCS B4GALNT3 RPLP1 UQCRFS1 NAP1L1 RPS23 RPS3A SNX4 RPL12 GBP4 ACADM FKBP2 NEDD8 HMGB2 SEPHS1 ARMCX6 RPL5 CAPZA2 RPS19 BECN1 TUBB2B HNRNPA3 MDH1 GRHPR COX7C DDX19B PMM2 BTF3 PHF11 RNASE1 METTL9 TSPYL1 RBBP4 HNRNPK PAIP1 TAF13 NFYB ACAT2 COPS2 OSBPL1A RPS8 PSME3IP1 SOD1 H2BC21 SNX5 BBLN ARPC2 RPL3 PEBP1 LDHB ARF4 TBC1D1 SRSF3 SRRM1 ARPP19 DNAH8 PAPOLA PPDPF DSTN TXN2 DNAJC8 ATP6AP2 EIF3M TUBB4B ZNF133 DLAT YBX1 NIFK RPL17 TRA2B SUMO3 IDH1 RPS20 AMD1 ATP6V1D POLR1D FKBP1A PRR13 SRSF9 TIMM8A UTP6 XBP1 RPL37 PLEKHA1 CCNH ATP1B3 SOS1 CDK1 SSRP1 PRDX1 RPL7 CACYBP MFF NFYC RPS4X ANG REPS1 RPL27A TMED2 SLC25A40 RPL19 PPP2R1A HOOK1 CDK4 TPM4 TMEM147 TRIM5 SF3B4 MCFD2 GDI2 PSMA7 TMSB4X RPS11 PPID HMGN1 HCN2 FAM114A2 CALM2 RAN GHITM LYPLA1 PRMT1 RPL21 ARPC3 BPGM ARF1 RPF1 MRPL37 TSPAN3 NUDCD2 R3HDM2 PDHB RTF2 UQCRC2 CHCHD2 INPP1 SDCBP ZMYND8 ACSL1 WBP11 SSBP2 YWHAG FZD2 FZD3 ATP5F1A RPS15 EBP H2AZ1 SCCPDH ABRAXAS2 NUP54 PRELID1 USP10 ADIPOR1 YWHAZ NONO PLP2 RPL22L1 ZNF322 AP2B1 EIF2S3 TUBA1C RPS13 AKR1C4 RPSA RPL36 RPL23 DNAJA2 RPL27 CNN3 CCNG1 ZNF740 CRTC2 SKP1 EIF4E IGL EIF3K RPS14 LGALS4 SS18L2 RPS27L ADSL TMEM254 CBR1 TPRKB MRPL10 EID1 DTD2 PPP1CC TMA7 RPL13 VDAC3 RPL18 GLRX3 SERINC1 RYK MRPL17 RPS24 NPM1 FABP3 GIMAP4 RGS2 ZNF33B EIF1 PHYHIPL SLC37A3 TMEM14C TUBA1B RPL13A YWHAE NOAZFP ADGRL2 SNRPF PERP ATP5ME MOXD1 OBI1 RPL10 ZNF512 SLC11A2 BTF3L4 POLE3 HMGN2 PNRC2 URM1 POMGNT1 TMEM167A ODC1 TCP1 ZNF706 FCGR2C MED28 CCT6A TMEM219 RPS29 STIP1 RPS2 FAM204A RPS16 PDK3 TYROBP NIPSNAP2 ZCCHC17 ESRP1 NFYA RPS25 ANGPTL1 HSP90AA1 ZWINT FUNDC1 BAG1 RPS12 UBE2G1 ASNSD1 RAB11A SERPINB8 CYP1A1 ATP5F1B SEPHS2 TSEN15 ZC3H15 APEX1 AK2 PTPN18 NUFIP2 NCOA4 SPIN1 PPM1E GNG11 KIR2DS1 GIMAP7 RABGGTB FTH1 PTS ABCF2 NSA2 FTL PYURF CCNC RPS28 GLUL RGS22 UBE2D3 MRPS14 GSTM2 BLOC1S5 PKP2 PGGT1B GSTM1 KXD1 CD1D TRIAP1 TPT1 COX6A1 BNIP3L RPS27A UTP14A TMEM126A EI24 ACTB
